Source: Rummagene, which extracts columns of genes from supplementary tables. Genes are given as human symbols even where the study used another organism, and not in the table's order.

Genes (651): SORCS2 GPHN E4F1 KCTD13 MOB3A ACP6 WIPF2 CMKLR1 GGH GAB2 ABCD1 CSF1R CRAT EPB41L3 STK35 ZNF277 SERGEF KCNE5 BCL9 NOP2 SKI HK2 ATAD2 MEGF9 IRF2BP2 ZNRF3 MAP3K21 DOCK5 TRPS1 NAXE WDR35 AP5Z1 SCO2 PRR14L ADCY9 PTGES TNXB BCKDK C4A CASP8AP2 ZNF362 FAR2 TEX30 MSS51 ZC3H12A ZNF235 LONRF3 INSIG1 PRIMPOL PLCE1 COCH LETM2 FAT1 MCM4 TVP23A MNS1 ZNF354B LAMP2 MED12L KCNC4 HERC1 SYDE2 PRC1 CXCR6 RIMKLB CDPF1 PLPP1 SLITRK6 COL14A1 CEP295 KMT2C RMND5B KDELR3 SLC1A5 ECPAS AOPEP CROCC LYST RPS6 LPGAT1 ARX SIM1 CHD1 MED31 CTF1 AMIGO1 BCAR3 ZFHX3 KLHL17 SLC25A19 ORAI2 ZNF550 NIP7 APBB2 ZBED8 NPL SETX RECQL5 RHBDD3 YPEL1 SMCR8 HYCC1 CUX2 NBAS B3GALT6 ROGDI RAB31 GDAP2 ERO1B ZSCAN12 MANEA SLC35A3 SAMM50 POLR2B YES1 TMEM51 PIK3R5 GPX7 PDZD11 TMEM278 TARBP1 CDK9 PRR12 ZFP82 IFIH1 CD2AP RFX5 RYR3 ZSCAN29 MYH13 PARG OSCP1 EXOC7 ATXN1 GNAI3 CDC5L CEP57 IP6K3 SFRP1 HDHD2 RAB7A PITX3 MUSK PRDM15 LYN TENT5C GRIP2 BIRC5 SMIM8 CSNK1G1 SLC19A2 RNF214 ZNF862 TIGD2 ISLR PNKP SLC25A15 RAB8A TP63 IGSF10 RCCD1 PTPN1 ATP9B PML LDLRAD3 BEND3 SKAP2 CTU2 SBSN POPDC1 ZKSCAN7 DAGLA AR CDC25C RO60 CMTM5 PHKB STAMBPL1 THAP4 EEIG2 PTPN14 SIX1 SNAPC1 PGGT1B KIAA1614 ZNF25 COL16A1 SLC35E4 FBP1 CCBE1 CA13 PDK3 CIZ1 RHBDD1 DSN1 TCF7L2 CCDC69 RNASEH2C NIPBL FBXL7 DNMBP TTC39A MYO19 ST3GAL6 HPCAL1 LRRC38 MAN1C1 KCNAB1 KCNE3 FAM20C NMT2 C2CD2 LRP10 CFL1 LOXL1 CBX6 GGCX FAM216A NR4A2 CPSF4 C3orf18 SESN3 CSNK1D SNX25 CEP85L ZC3H6 FHOD3 CTSF LMTK2 CDK5RAP2 TRIM24 PLIN2 SMARCB1 PLP1 GNL1 SLC6A20 GAREM2 FBF1 PTCH1 CHD8 SLC35E1 RRP1B TEX14 STXBP5 TRPC6 FAM227B NBEA DOCK4 RNF217 NFATC1 HSPA12B SLC38A6 PKN3 RALGPS2 CCDC126 PDGFB MAGEL2 C18orf54 GPRASP2 RHOU PSAP ZDBF2 HMGCS1 HIKESHI GPSM3 METTL15 CDYL2 CHRNA10 ADAMTSL1 CCND2 AGO1 PSMG4 ARHGEF33 CHD7 MRPL48 PTPN13 MYH3 REST BCL2L13 GDPD2 ZNF35 CENPM NFATC2 MFHAS1 CSNK1G3 CEP164 APLN HELB RAB8B ZNF668 CC2D2A CELSR2 CYBB REV3L EIF2AK1 MOB3B PUS7 MAP2K3 KBTBD6 FBXW8 NUP43 PHLPP1 ZC4H2 MRPS25 TNC KHDRBS3 MRPL22 DST ENOX2 SEPTIN8 SEC61B TCF4 CNNM3 NBEAL2 TOR1AIP2 JCHAIN PLAA TENT5B AVL9 SRCIN1 IDUA DHX34 PLEKHA5 SREK1IP1 USP4 FUOM ALDH18A1 HOXD8 RAB11FIP5 ESPNL EPSTI1 CAMKK1 FBXL22 CDK10 PTPN4 PHETA2 TMCC2 GPATCH2 SALL2 SLC35B4 ANKDD1B FAM89A ENTPD5 COPS3 NSD1 PLGRKT CYCS TICAM1 ITGA2B SIX6 VTN COL11A1 ZNF512B IRF2 AP2M1 MTCL1 MTSS2 MGAT5 TAF1A MBD4 ZFPM1 OTUD6B BIN1 DCTD SIGLEC1 PACC1 ZBTB41 MYEF2 SLC9A1 MAD1L1 PTK7 GGA2 REPIN1 DRC3 SLC25A27 DALRD3 KIF7 SHPRH GPR137B ZNF516 GJA8 SEMA4D MACROH2A1 ERGIC1 ARHGAP31 TSHZ3 GNB5 ZNF618 ASB7 HELQ PTOV1 ZNF454 ADAM15 ABHD17B LRRIQ3 ERGIC2 P2RY11 TIAL1 ITGB5 KIF26B ZNF76 LRP3 RPP38 ACSF3 ZNF250 SGCE SNX19 RNASE4 HIF3A CIART BACE1 VCPIP1 ARHGAP12 MAT2A ABCB7 NOA1 CLCA2 BAG4 AKAP11 CCNE2 FER CLK1 IL18 SLC4A10 DUSP2 PROCA1 ZNF646 TSPAN4 ADAM23 PMAIP1 ALDH7A1 TYSND1 E2F1 ATP13A3 NEK1 ZNHIT3 PPP1R9A GDNF WDR37 SACK1G KCNN2 IKZF2 FNIP2 TRIM66 COMMD4 ATP2C1 LRRC8C CHRNB1 CFAP70 RASL10B CAGE1 ZNF792 SLC23A1 CACNG8 ACER1 SCARA3 SIDT2 CHML TPX2 PER2 EDA SEMA3D FUT2 ZNF786 NIPA1 RASGRP4 ROCK1 COMMD5 SEC63 SYNPO CUL9 ANAPC4 YAF2 ERCC4 TLK1 NFX1 HEXD PAFAH1B3 FHDC1 PRSS36 FAAP100 TSFM MAPK8IP3 ZBTB24 CARS2 CP BLTP3A NRXN1 TMEM67 TIPIN UNC93B1 REL RORA DCLRE1C CCDC90B NANOS1 DOLPP1 BMPR2 FRRS1 EIF2AK2 BBS7 NCOA2 CFAP210 VANGL1 TESC SETDB2 EXOG INVS PRKRIP1 VSTM4 ARSJ PIK3R6 TFDP2 CLTC NFYC SART3 ADNP2 USP49 ELF4 PHLDB2 C21orf91 ZCCHC7 CHCHD3 G2E3 ITIH1 ARLN SMARCD1 MED9 SPRED1 PPP4R1 EIF2B3 ZC3HAV1 NUP210L ARC PPP1R18 SCYL2 PHF19 CCDC102A CD86 WDR81 HSPB7 ACOT4 MTMR7 COLGALT1 MDFI MPV17 LSR TFAP4 KITLG ADAMTS6 TXNDC9 SLC16A6 SVEP1 NOTCH4 IQGAP3 MPPED2 C1orf74 PIDD1 ZNF26 WDR86 PPP1R14C RPA2 AFG2A PTPRK PEX2 SFXN4 PGM2L1 SLCO4A1 TCP11L1 C14orf93 SNAPC2 TELO2 VPS53 ACAD11 CHST3 TMEM200A STK4 SGK2 ARHGAP30 SLC39A9 ZNF584 DND1 PDZD9 VCAN KLF3 ZBTB49 IL34 FBXL3 SUV39H2 AATF EVC2 C12orf43 RET POT1 YOD1 PCLAF SIX5 NUP214 BLTP1 MED13L ZNF658 WWP1 KIF3B ZXDC SCFD2 STX7 TLR6 PHTF1 DSEL PWWP2A PAQR7 UGGT2 NFIB ZKSCAN5 PLEKHG5 ZNF75A NECTIN3 INCENP SIPA1L2 PRDM2 ZNF484 LOXL3 POC5 TTLL7 SATB2 GXYLT1 TRMO NDEL1 HEPACAM2 ESRRB RNF150 HSPA1L PRDM8 SERAC1 MYH7 ZNF462 CSPG5 RGS5 RENBP GOLGB1 FAM217B ATP8A2 CPEB4 ALG6 APOBEC2 CAMK1D NEK8 HLTF GLCCI1 PRKAA2 RTL6
Column: 12864_2023_9346_MOESM4_ESM.xlsx-Sheet1-Unnamed_10
Caption: 579 DMGs were annotated in the QA group compared with the QN group (Table S**4**)  Additional file 4: Table S4. Differentially methylated peaks (DMPs) in QA vs. QN

Genes (277): SLC16A6 PTPN4 SHPRH GGH ERCC4 CIZ1 ARC EPB41L3 METTL15 NAXE CDK5RAP2 CDK10 PMAIP1 CIART SAMM50 BIN1 AP2M1 GPR137B CHCHD3 PRDM8 IRF2 SCO2 TESC ROCK1 DOCK4 LYST RORA CTU2 ZXDC LSR PCLAF ORAI2 ADCY9 ALG6 CAMKK1 WIPF2 FUT2 ACSF3 FHDC1 AMIGO1 ADAM15 PHKB KCNE3 CHRNB1 CPEB4 LMTK2 EIF2AK2 CLK1 CASP8AP2 BCL9 GPHN P2RY11 ADAMTS6 PUS7 GRIP2 JCHAIN AATF RENBP ERO1B PDK3 FBF1 PDGFB BMPR2 STK35 MANEA CTSF LRP10 RASGRP4 BCAR3 ATP9B TVP23A NOP2 NBAS PLAA PAFAH1B3 RECQL5 C4A TCF4 TOR1AIP2 ARX ABCD1 TEX14 RIMKLB MAT2A PHF19 PPP1R14C TP63 NFIB NSD1 PPP4R1 NBEAL2 TPX2 BACE1 IL34 SFXN4 DST IFIH1 EXOG SMARCB1 CYBB DSEL NFX1 DRC3 CCDC69 SNAPC1 SNX25 CDC25C HOXD8 STX7 ACER1 CMKLR1 MYH7 STXBP5 NFATC2 NUP43 NIP7 PDZD11 SLC23A1 CUX2 ZNF516 KCNAB1 CMTM5 B3GALT6 KHDRBS3 GDNF REST CHRNA10 SLC39A9 DUSP2 SNX19 TTLL7 CCND2 APLN FHOD3 PIK3R5 PLEKHA5 PLEKHG5 STK4 AKAP11 HELQ DND1 SEMA4D SERGEF IGSF10 SEC63 PNKP RRP1B CFAP70 CSPG5 EDA DOLPP1 ALDH7A1 STAMBPL1 SKI CSNK1D PHLDB2 EIF2B3 ATXN1 NDEL1 MRPS25 HSPA1L REV3L NOTCH4 FBXL22 SLC35B4 SLITRK6 TYSND1 ALDH18A1 TARBP1 HERC1 NUP210L ARSJ VTN CSF1R PTPRK PIDD1 ROGDI ENOX2 PROCA1 SUV39H2 SMCR8 BAG4 MNS1 ZNRF3 SATB2 LYN GPSM3 ATP2C1 INSIG1 PITX3 LAMP2 CHD8 SLC4A10 MED31 GNAI3 CLTC MAP2K3 RAB31 RAB7A TFAP4 LOXL3 EIF2AK1 ITIH1 FAM20C SLC9A1 PLIN2 YOD1 RGS5 FBXL3 PHLPP1 GXYLT1 POLR2B CC2D2A PRSS36 SIGLEC1 INCENP POPDC1 DCLRE1C CHST3 MEGF9 MRPL48 UNC93B1 CELSR2 SIX1 PLCE1 ZNF658 GJA8 HLTF TNC SIDT2 CHML FER SORCS2 RHOU SESN3 RASL10B PTPN1 CEP295 SLC6A20 SLC1A5 RAB11FIP5 GPX7 GDAP2 PRKAA2 CP ZNHIT3 PPP1R9A COCH CDK9 TSFM HDHD2 RPA2 ZC3HAV1 RET KMT2C USP49 TNXB CHD7 SERAC1 CYCS SALL2 ITGB5 SMARCD1 ABHD17B HK2 SETX MAN1C1 TRIM24 MAPK8IP3 CLCA2 SLCO4A1 RYR3 EXOC7 CUL9 GOLGB1 KLHL17 ZC3H12A
Column: 12864_2023_9346_MOESM9_ESM.xlsx-Sheet1-Unnamed_7
Caption: and other pathways related to fat deposition and muscle development regulation (Fig. 5B, Table S**9**)  Additional file 9: Table S9. All KEGG pathways for the DEGs

Genes (1456): WWTR1 CD36 RUNX1 SHMT2 RECK ARHGAP23 PRKAG2 TF KCNE5 BCO2 MFAP5 PGAM2 KPNA1 STARD10 HSPB8 GPX2 ICA1 COLQ SORT1 SLC16A5 NDRG1 FAIM2 BSN CIART IVNS1ABP LINGO1 MYOF TINAGL1 PARP12 COL3A1 ASB2 PRRX1 PNCK COX8A CXCL12 HCN2 VKORC1L1 CIBAR1 NTN4 RBMS3 NMNAT3 VCAM1 CDK18 TESK1 COL6A3 SLF2 SRI NEURL1 LIMK1 CHRND C4A KCNN2 UBXN2A NKIRAS1 MYOM3 WTIP FRMD5 HSF4 CASP3 PLXNA4 CCL21 ZNF628 LLGL2 KHNYN NR6A1 HBEGF VWA7 ATXN7L2 ZNF410 NSDHL TAB2 PSME1 DDRGK1 IBA57 CD209 CLDN15 EIF2AK2 TNNT2 SLC8A2 STYXL1 ZDHHC21 MPZ MMP11 PCOLCE FAM43B HS3ST5 GSTO2 LRFN3 LONRF1 SMARCAD1 HILPDA EPB41L3 DOC2B PYGM TNS2 CCDC85C FUT1 IQSEC1 CIAO2A TUBA8 C6orf136 LAMC3 RNF207 CCDC180 DPYSL2 MTHFD1L TRDN SLC3A1 MGST2 VWCE DCBLD2 RBP1 NID1 KIF3A NAP1L2 GALNT16 EML3 ETNPPL KCNS3 VAPA PLA2G7 CHRDL2 SLC22A15 TMEM45A NMI RNPS1 ZNF469 SNRPD1 SEMA4D CISD3 SPSB1 PCYOX1 KLB RTN4RL2 CTNND1 ZMYM1 ZBP1 NOL9 MYL10 PID1 ENOX2 MOB2 SLC9A7 RBPMS2 EGF CARD19 MORC4 SCN1B SMYD2 IRF4 SLN TCIM DBT ZNF436 PRSS22 TIMP1 SFXN1 COL25A1 KIF24 SLCO2A1 DHX58 CAMKK1 TPPP METTL21C GOLM1 ARPC1B LDHD RTL6 CCN4 UCP2 PTMA CRACD CASQ1 MAOB STOM MTUS1 IMMT BST2 PRKAG1 ZNF652 FBLIM1 FOXD3 ASB11 LZTR1 MYO19 EMILIN2 PARP4 IFNAR1 ZNF106 IGF2BP2 UNC13B OGN KCNQ4 NFIA COL4A5 PTPN18 PLAAT3 SPARC PMP2 DUSP1 BEX1 TP73 ROBO2 GPKOW GRID2IP SELENON FKBP10 CLIP3 UBA7 CYP4F8 SPATS2L HMGB2 SHISAL2A IGSF10 MYOZ3 IGSF9B TRIM47 PITX2 MBOAT2 SACK1H FAM217B FZD8 SLC16A7 KLHL31 C2 LRCH2 CBX2 PCGF3 C4orf46 HMOX2 C3orf38 MYF6 PGAM1 KLHL9 MAML3 SLC6A8 CPT1A KCNJ8 CYB561 SEMA3A CYP27A1 PHKG2 GORAB ETV5 AXIN2 HADHB SPRY3 SEC14L5 CYP2R1 KIT ZNF516 SLC25A25 RPS6KA6 TFRC ZNF235 UBXN1 PLK2 TIGD5 NANOS1 MAN1A1 PCBD1 SLC25A22 ZFAND2A PACC1 NOS1 DCAF8 OXNAD1 MINPP1 CDK5RAP2 TTLL11 HOXD1 GALNT5 PTX3 LZTS1 TSLIG3C SNED1 TOB1 BOK NEURL1B SLC44A1 RXRA TNMD SLC45A4 SLC25A5 NFIX RRAD SLC67A1 FAM13C CCNB1IP1 CDC14A RNF157 ME3 MUC15 PPP1R3A ATP2A1 STK38L ZNF827 MEIS2 MYL9 KREMEN1 EPHB3 CCRL2 SNCA GPC4 TNN LYVE1 NFE2L3 TMEM238 ATP1B2 HSPA6 POSTN RDH13 ZNF358 PES1 TMEM135 EMID1 ZNF503 SERPINE1 H2AC6 LAMB1 IQCK DBNL TBC1D2B WNT5B CPN2 SCD WNT16 MIGA2 EPS8 CSRNP1 SLC16A1 COL4A6 MKNK1 LIN7B GDE1 SLC38A4 FAT1 E4F1 RPLP2 POGLUT3 BICC1 PIEZO2 RGS9 TRAF3IP2 P2RX1 B3GALT1 PKN3 MCMBP GPR157 ASB14 PDZRN3 LTBP3 ARHGEF37 IRF9 BMP1 GADL1 MMP14 RXFP2 SEMA7A HOXD8 NOX5 MXRA8 ECHDC2 KIF20B TIPARP MAFA COQ8A CARNS1 CTNNA3 CHRM2 PHACTR2 PHF21B CBX4 LRP3 SHISA4 INPP5B CPZ SHISAL1 UGGT2 CTHRC1 EGLN3 SMYD1 GASK1A SLC1A5 MAN2B2 LYL1 TLCD2 DND1 WFS1 PRKRIP1 RBM15B ZSCAN20 EFNB2 ZNF703 ORAI3 HOXD3 TP53 CTDSPL2 CMYA5 PIGS TRIM56 USP1 CHD1L RGS14 CPLX1 FAM78A DENND2A NIPAL2 SLC19A2 COL22A1 CRY2 MFAP2 ITGA4 MAPK4 S100A11 SLC7A5 PLA2G4E CALM3 RAB30 BEGAIN EPHX1 TENT5C SYNE2 PHTF2 MYPN MAL SERPINB11 CCDC91 CLSTN1 COL4A2 NHS PAQR3 COL9A3 PPARG PLXNB3 SLC30A7 GALNT15 IRS1 COQ4 SLC7A7 BHLHE41 DUSP4 CRYBG3 STRBP LDB3 PXDN GHSR COL4A4 USP54 PGK1 KRCC1 GANAB MAF MMP19 HACL2 THOC2 AQP4 XPNPEP2 TSPAN12 GSPT2 SGCE NPR3 MAN2C1 S1PR2 LPIN2 PABPC1 PLEKHH1 HIF3A CERS4 PRR32 TPM1 FAM167B POT1 SINHCAF OPTN LRP4 ASAP1 VMO1 MMRN1 RASL10B MYLK2 SEL1L3 PTER KAT2B NR4A1 WSCD1 IFI6 PDE4A ATG10 CFL1 ZC3HAV1 PDE7B TMEM220 PDSS1 HOMER1 CSKMT MVB12B DLK1 EPB41 MYLK3 NR2C1 HLCS PRR16 FNDC1 EXOC6 DEPTOR FZD10 TBX18 PLAG1 TGM1 PTH1R WSB1 FBN2 MLXIP ME1 SLC27A3 WDR1 CASQ2 EEF2K RIPK3 LSMEM1 COL5A1 STK17B CAMK2A HOXB6 CCDC62 PLCD4 THBS3 FOSB NRP1 IL17B MX1 PPM1J GAMT PIP4K2B CISH FBXL17 AR ATP1B1 VASH2 PACSIN2 PLIN5 RNF227 TGFBI LIN9 KERA NOL3 ZBTB37 ARG2 MPP3 ETFB ST3GAL2 FAM13A PPP1R3D BTNL9 PGBD5 QTRT1 SHLD2 SSBP4 HTRA3 NEDD4 TMEM266 SLC4A10 PFKM P3H1 NRIP3 SOX17 POPDC2 CRACR2B SNAI3 HIKESHI KHDRBS3 PLAC9 PGM1 LOX PTN HOXB2 FAXDC2 CPS1 KLF4 TAF1D PDGFRB IL34 METTL1 PPP1R3C IP6K1 ZNF219 FEM1A MTCL2 TIMM44 TNNC2 SOX10 SH3D19 CLSTN3 BFAR GALP NRCAM KCNC1 KMO CPEB3 MGST1 SORCS2 CSPG4 KBTBD12 DRAM1 ATMIN ILRUN CAMK2G CACNG1 FRRS1 SPON2 RPUSD3 LEPR PROS1 EZR IFIH1 PTCH2 PKDCC METTL24 MYPOP SH3BGR NMNAT1 PLCE1 SHROOM1 IGDCC4 SSC4D IGFBP4 CLIP4 KBTBD6 EMP3 LZTS3 S100A1 RNF144B MASP1 RGS4 SNX10 PLVAP SRRM1 FZD2 DACT3 ATXN2L PHKA2 TDRD12 CCP110 CHID1 TLNRD1 PRRG3 ASB16 PLA2G4A ATXN1 ATF4 GABRG1 SYNJ2 SERHL2 CMBL ARSA PIGO TSPAN6 ORMDL3 LNPK FOLR2 WDSUB1 CAND2 ZDHHC14 ZDHHC9 UBE2D4 DUOX2 B9D1 LRRC28 GSTA4 UBE2C CHRNG NIPSNAP3A DSTN EHD3 REC114 PRKAR1B GTF2IRD1 ART3 NR2F1 ZFAND6 NDN PRX LGR4 GPIHBP1 TMEM109 PPM1L DNMT1 PIGQ CAPZA2 CLIC4 VEGFA SLC25A34 TM4SF18 NME1 HSDL2 CILP2 OAS2 PDZD9 IL2RA P3H4 GAS2L3 RAI14 RHBDL1 RBP4 THBS4 OTUD1 CDC34 TRPV3 SPECC1 PPP1R14B TENM3 ARRDC4 SETD7 GRAMD2B PDK1 ARHGAP35 ST3GAL1 TLR8 DAGLA CCDC60 PANX1 DHRS7C COL16A1 SEPTIN6 YEATS2 ISOC2 SCO2 CYFIP2 SLC38A5 ZNF704 FBXO40 PEG10 MACROD1 PMP22 ENPEP TARS3 SLC22A3 NRK CBLB NTMT2 GMPR2 ARID5B IGF2BP3 SLC9A1 DNAJA4 ERRFI1 EFCAB5 EFS NOTCH3 SIX2 ELN NT5DC2 REEP5 COX7A2 ZNF786 RESF1 GNAI3 PMM1 INTS15 C1QTNF6 F3 SLC71A2 ZNF318 UBR3 C1orf216 RNF112 RPL3 SURF1 IL13RA1 CRADD ARMC7 MESD ATP2B3 DHRS4 MAGEL2 PBX3 CAPN6 PELI1 HSPD1 SMIM15 SOX6 USP18 MRPS31 FLVCR2 ZFP36 HIF1AN FAM114A1 CLDN4 STAT2 MGP GPX7 MRPS27 CHRAC1 RYR3 HADHA DPP4 MYDGF CALM1 RBP7 PDPN VGLL3 TGDS SREBF1 EFCAB7 ETV1 PAXBP1 PLCD3 MTHFD2 SLC9A2 TTLL7 LVRN MBD3 GAPDH TBC1D9B RAB15 ITPK1 MYOZ2 ZNF397 MYOD1 XIRP1 EEIG1 ARMCX4 TMEM254 TC2N SERPING1 CTSC MEST XK SIAH2 DHRS13 SPINDOC SPOCK2 NEGR1 CCL26 CSRP3 MLYCD FUT2 GFPT1 CDKN3 MEX3B CDKN1C YWHAH IFI44L PER2 SPTB SGMS2 ASPN ISM1 DAPK1 GPRC5A CNNM3 PEBP4 CACNA1G HCAR1 OPCML MIPEP GPD1 PDK4 DNPH1 CALD1 ESRRB VILL EBI3 LMOD1 ETFDH SYNPO TMCC2 ROM1 ISG15 KDELR3 IL6R HCN1 SLC40A1 RAP1GDS1 CDKN2AIP UBE2QL1 SLITRK2 FAM169A DZANK1 HMCES PCDH17 BARD1 MAST2 SPI1 SACK1C TXNRD2 ZNF624 C3 CADM1 IFIT5 LDHA PDGFD PIDD1 CEBPD SYT12 CCND2 ETV4 SLC22A16 DDB1 MEGF8 IL17D SCAP MBP PPARGC1B CCDC126 NPM3 ELL2 SH2D3A SHISA5 TUBA1B CRACDL RGS3 ZNF697 LOXL2 CDC7 PIP4K2C CA3 TMEM26 PDK2 HCLS1 RAB29 PPIB TGFB1I1 TLCD4 OAS1 BPGM IL18BP KLK1 SLC35F5 SLC25A42 INKA2 OSMR MTUS2 CACNA2D3 OARD1 HAGHL NECTIN3 TSPYL5 EPM2AIP1 TMEM63A NPEPL1 PDLIM7 RPS12 DMRT2 FOS COL1A2 PHETA2 MSTN LCLAT1 UGT8 FSTL1 COL28A1 KIF1A PRKCA HOXB4 DOCK11 TBX2 GKAP1 KPNA5 PARD6A NEK7 TXNDC5 MIER1 PRKAA2 GJA4 TOMM40L ATP5MC3 PIGV HMGCLL1 PLXNA2 RANBP17 PTPRG HEMK1 DENND11 NT5C1A DPT CACNA1H RTN2 PRR5L INPPL1 REC8 CCDC197 ZNF385D KLHL40 STEAP1 NCK2 DUOX1 COCH SLC6A13 COL2A1 CCDC136 JPH1 ATF3 SLC6A12 MAGI1 LRRC20 LSM6 LIPG COLGALT2 STK40 COL6A1 CHCHD4 CHAC1 PLCB1 SPOPL TASOR PAPSS2 LSAMP TUFM MT-ND5 NARS2 TRAF3IP3 SLC2A12 HDAC9 P3H3 MSS51 RFTN1 MMP27 IP6K3 FABP3 KLHL3 C2CD5 CNBP P2RY1 RHOBTB1 SLC35F6 CITED1 PSMD10 CD9 SLC37A4 DDB2 WDR4 CGNL1 DACT1 COL19A1 FKBP8 USP28 DDO BIN1 MDH1 CA9 BCAT1 WWP1 VAV2 COX20 STRADB CKAP4 CPT2 HELLS LYRM7 EGR1 CNOT6 RRP7A COL14A1 SPON1 FBXO4 SLC25A45 HSPA9 RXRG ZYX MANSC4 ASPH HABP2 FMO4 GLIS2 FBF1 DAP TECTA BGN PPP3R1 PCK2 INSYN1 BAIAP2 TPD52L1 YES1 PPP1R14C DCAF6 CLEC1A NOB1 TRPC1 N4BP2 PDGFRA MAPK13 SRPX TGFBR3 NDUFAB1 PDXK TTLL4 STEAP4 IGF1R EML1 DNAH10 GPC3 NTN1 KLF10 RIMKLB TBC1D1 DIPK1A FSD2 ATL2 HDAC7 DIAPH1 SCNN1A CHORDC1 ZNF711 PSAT1 PTPN13 MCUR1 SERPINH1 ARHGAP24 FRMD4B KANK1 KCNN1 KDR NUF2 MYBPC2 RNF125 VOPP1 GYG2 BARX2 NMT2 BCL2L15 MT3 MPZL1 ZCCHC24 MFAP4 CDIN1 KCTD1 TMEM82 STRIP2 EIF4EBP1 SCN8A FZD9 DDAH1 LIX1L TEKT1 PLSCR4 MAP1B MATK PM20D2 DZIP1L NR4A3 UGDH FOXO6 NUDT15 SOWAHB MID1IP1 CFAP70 RAPGEF4 SLC26A7 LOXL4 IDI1 TMEM86A PRSS36 ARL4A PPEF1 CACNG8 PFKFB1 FITM2 IL21R DBP TBKBP1 MAPT UNC5CL ZNF423 LRRC38 ASAP3 CALCRL MYBL2 RABGGTA NAA10 GBE1 MTURN POLH THAP9 FABP4 POLM CTSF TEX9 SEMA3D PTPRF KLHL29 CYP1A1 CAV3 CCDC8 TEAD1 PERP WFDC1 KANK4 FBLN1 CDCA7L NUPR1 SH3GL1 CFAP46 SNX22 GOT1 SEC14L1 SESTD1 PLK4 CDC42EP5 FMOD TADA1 TRIM16 SLC30A6 RASL11B TRIM2 SMCO1 VGLL4 EPHA5 RAB9B PPIL2 FUCA2 LBX1 TEX12 USB1 PLEKHB1 PTPMT1 DENND1B CHCHD6 POLR3H MRTO4 NELL2 CDKN2C SRSF4 GPI CAP2 PADI2 HDAC10 TMEM177 PPIF PHKA1 GNB3 SLC39A7 SDC3 PFKL CREM RDH16 TPI1 MARS2 PRSS8 SBK2 CLEC3B PLIN2 TMX1 CHL1 SIGMAR1 MMP23B COL11A2 PLP1 PLPP7 PROSER2 ARNT2 HPS6 CENPK FCGR1A TMOD4 DUOXA2 SESN3 CBX8 DCLK1 SLCO4A1 USH1C SLC44A5 IFT27 COLGALT1 LRP5 MTX1 PNPO COMP MTHFD1 TEX2 RCL1 PSD2 CHST11 SLC68A1 GABARAPL1 LETM1 DTNBP1 COMTD1 PFKFB3 NR4A2 ASB15 PNPLA2 MYF5 TRIB1 TRIM55 IGSF1 HBS1L ESRRG CPT1B STAT6 OAZ3 PLEKHA5 CEP104 MBD6 SLC6A6 PRKAB2 C4orf33 KIFC3 DUSP8 KCNK6 PRMT8 TMEM80 EMILIN1 CYTH3 NAV3 TBC1D8 DIO2 PHGDH FGFRL1 DZIP3 FAM184B LRFN5 PRKD1 PVALB BDH1 RETSAT PDCD6 DNASE1 RCC2 HMGN2 PGM2L1 SLC16A6 IFITM3 MAPRE2 KCNC4 TCAF1 EPHB2 GALNT17 SLC30A1 ARSI CAPN15 COQ5 SLC25A43 ATP5ME LOXL1 MMP2 CRTAC1 SPIRE1 CERS2 FCN2 TRIM25 SLC25A15 NRAS COL12A1 CMIP MKX GADD45A NECAB3 ASB1 ARHGAP1 NFATC4 DENND5A GALT PTK7 NCEH1 COL4A3 XCR1 WDR82 VWA5A ASXL3 HS6ST2 MYADML2 PCK1 MFHAS1 CHRNA1 POGLUT2 SUSD1 SELENOI PDK3 DDX25 PPP3CB ST8SIA4 STK33 ZNF518B SFMBT2 SLC25A33 RSRP1 C5orf63 S100A12 C1QB CTPS1 ENO3 MAP2K6 KY YBX2 ZNF385C PAMR1 CNN3 CSRP2 GAS6 DHRS11 LIPE ATP2B2 COL5A2 BCKDHB STYX DDR1 PHKB NFKBID THNSL1 PIGK MAPK10 KCNB1 SLC20A2 CLCA4 KLHL34 PLB1 NID2 STK39 CYP26B1 SFMBT1 C1orf54 FBLN5 SGK2 FGFR2 COL1A1 ISYNA1 BHLHE40 TNIK TMEM117 SLC7A8 CCNDBP1 MFAP3L PLAGL1 PANK1 DEAF1 VWA8 PLS1 HSBP1L1 GPAT3 ARSL IFI44 GPATCH4 RAB3B CAMKK2 RHOD PDE4B FGF10 TSKU SLC25A20 CDON NGFR MOSMO CCDC50 TMEM184A PRKAG3 PLEKHG2 SLC36A4 SLC4A7 PARVA CSDE1 FMO1 PI15 ASPA
Column: 12864_2023_9346_MOESM10_ESM.xlsx-Sheet1-Unnamed_5
Caption: 88 genes were screened out with remarkable alterations at both levels (Fig. 6B, Table S**10**)  Additional file 10: Table S10. Intersection of DMGs and DEGs

Genes (1556): IGF2BP3 TP53 DNAH10 GALNT5 IL18BP GPIHBP1 CILP2 NTN4 EMID1 PHKG2 ZNF703 OPTN EBI3 ZNF652 IFITM3 DDX25 SFMBT2 PHTF2 SINHCAF SLC30A1 GALT CDKN1C PIGS ACSL1 TRIM55 ALDOA TRPC1 TSPAN12 PDGFD PAQR3 TMEM82 NAP1L2 REC8 ASPA PDXK LVRN VEGFA TMEM254 MTUS2 HBS1L ADGRB1 TCAF1 COX7A2 ADAMTSL2 AGK PRKAA2 CLIC4 MAN2C1 RBMS3 CCRL2 KLHL34 CYP2R1 PLVAP NR4A3 SLC25A42 KIF1A MAPK4 BGN PAPSS2 CSRP2 MEIS2 MYBL2 TBX2 CLDN4 IFIH1 CDCA7L ZNF786 SOX10 CCDC91 ATP5ME KBTBD12 CDKN2C KCNQ4 MEX3B FBN2 RAB9B SLC30A7 FAXDC2 DDR1 ADIPOR2 FBXO40 OTUD1 USP18 MTURN ZDHHC9 CHRNA1 MYLK2 NDRG1 DENND5A COL5A2 SLC9A7 CHID1 ARSI RECK PNPLA2 C5orf63 CDKN2AIP ATMIN GPC3 GRID2IP BMP1 MBD3 ISOC2 TAF1D CRACR2B SSBP4 SH3D19 REC114 FSTL1 VOPP1 VCAM1 UBE2D4 GPRC5A ST3GAL2 NAA10 GLIS2 ARG2 AKIP1 COMP LOX PNPO RPS12 SLC37A4 PTH1R LTBP3 KCNC4 RETSAT NSDHL TXNDC5 C4A FAIM2 PDZD9 CERS2 MAN2B2 TTLL7 ZNF704 MLYCD RFTN1 SLCO4A1 STK17B BOK PLEKHG2 NT5DC2 PPP1R3C RXRG RYR3 CBLB ADAMTS2 ZNF503 GRAMD2B CASQ2 NRK ACSBG1 PHACTR2 AASDHPPT LIPE TPI1 BPGM NMT2 IBA57 LRP4 TM4SF18 ZFAND2A PACC1 OSMR NCK2 MYL10 ACCS TMEM238 PGM1 C2CD5 UBXN2A ACAA2 SLC6A8 PLIN2 POLR3H GAPDH ALDH2 PSMD10 ABHD3 CAPN15 ATG10 USP1 HEMK1 NMI UNC5CL CDIN1 IP6K1 HIF1AN CPT1B VAV2 HSPA9 CKAP4 INPP5B SLC25A33 ANKMY2 EIF2AK2 EPS8 NR4A2 GAS2L3 PHKA1 FAM167B COLGALT2 PLS1 RBP7 ABAT ZNF827 ZNF628 AFAP1L1 TMOD4 KDR METTL1 TNS2 KCTD1 ATP5MC3 CDC42EP5 NFATC4 HDAC9 GALNT17 CSDE1 TECTA MPP3 STEAP1 MGP DEPTOR RNF227 ELN SLC6A13 LZTS3 DNASE1 RXFP2 SHISAL2A STARD10 NGFR PDE7B ZDHHC14 KY NCEH1 MEGF8 S100A12 MYLK3 UGDH STK38L HSDL2 USH1C DOCK11 PPP1R3D RAB15 SLC16A1 ASXL3 NID2 YBX2 HOXB6 HADHB PMP2 NFE2L3 SOX17 ATP2B3 DUOX1 FAT1 PLP1 GORAB COL4A5 SLC67A1 CAP2 TINAGL1 SYNPO BFAR ARMC7 PKN3 SEC14L5 IRS1 MAP1B MARS2 RNPS1 SBK2 NMNAT1 LGR4 PRKAG2 TASOR CMIP P2RX1 ACADVL SACK1C CMYA5 VKORC1L1 AKT3 SPI1 HOXB2 SLC9A2 FCN2 CYFIP2 CHST11 IGSF9B MGST2 ZNF518B EMP3 PGAM1 MINPP1 ZNF385C SCN8A DDAH1 PPIF IL6R LRCH2 UBA7 TENM3 LSM6 ACSM5 FOXD3 CACNA1G SLC36A4 TBC1D9B ACOT9 PPARG SGCE SPSB1 GPC4 PACSIN2 AMIGO3 ATP1B1 C4orf46 SLC68A1 HMGB2 SEL1L3 PPEF1 COL25A1 VASH2 COQ4 SLITRK2 FITM2 CSPG4 DACT1 ACVRL1 POGLUT2 MBP FUT2 SLC20A2 PPIB XPNPEP2 ADRA2B MBD6 TGFBR3 ZYX HABP2 PLXNA4 CAV3 EFCAB7 TFRC RGS9 PCOLCE CLCA4 CCDC126 CTDSPL2 SLC1A5 ENPEP NEURL1 LRRC20 SYNE2 PAXBP1 ASB14 IFI6 ANPEP MCUR1 FSD2 HCLS1 PGM2L1 CFAP70 SLC25A15 HACL2 PHKA2 WDR4 PDPN ADAMTSL3 MLXIP MFHAS1 MUC15 WTIP CPT2 ANKRD28 FAM13C THBS4 SCO2 FBLIM1 SLC44A1 DENND2A HS6ST2 SERPINE1 MEST CHRND ZNF516 SLC40A1 TBKBP1 CHD1L ETV5 GASK1A MYBPC2 GOT1 EIF4EBP1 ENOX2 DBNL HMGN2 EPHB2 LRP3 LRFN3 IL21R ADAMTSL4 SLC25A25 CEBPD PIDD1 MESD SRPX ACADL COL14A1 CCN4 ADCY1 MPZ ALDH3A2 TSPAN6 SHISA5 ATXN1 METTL21C PMP22 PPP3CB MYOD1 FGFR2 PRR16 SLC35F5 RNF125 RHBDL1 PLB1 COL6A1 TLCD2 ASB16 NANOS1 PGK1 COL4A3 ARHGAP35 ANKH MATK TMEM86A TSLIG3C HOXD3 SLC9A1 KCNN1 TIPARP SLC7A7 TIMM44 KERA TENT5C SYNJ2 SIAH2 MTUS1 ASPN RTN2 LEPR RIMKLB SLC16A7 DHRS7C MAPT RGS14 ETNPPL PLCD4 TSKU MTX1 RCC2 UBE2QL1 CCDC180 ICA1 SLF2 CDC7 PTPRF MSTN CAMKK1 EEF2K MYOF ARSA ZDHHC21 LRP5 KIF24 DOC2B EMILIN1 GPR157 RTL6 DUSP4 MYOM3 SLC16A5 TDRD12 PROS1 MRTO4 SLC2A12 DZIP3 SNX22 GABRG1 C4orf33 EMILIN2 RPLP2 HDAC7 CNN3 S100A11 PLXNA2 WDSUB1 CAMKK2 PGBD5 SLC4A7 GJA4 VILL BEX1 CACNA1H KLB MCMBP IGFBP4 RBP4 HTRA3 TMEM26 FOXO6 VWA5A CDK18 TNIK FEM1A PLEKHA5 ABHD4 PDGFRB SORT1 PPP3R1 ZBTB37 CADM1 PDE4A ADCK5 CCND2 TC2N TAB2 FOLR2 SNRPD1 GPKOW MFAP4 SHLD2 BST2 COQ5 KPNA1 TBC1D8 ZC3HAV1 ORMDL3 NIPSNAP3A CRADD SUSD1 A4GALT AIG1 CAMK2G SEMA7A CRYBG3 PCK1 FBXO4 RRP7A ANKRD13A INPPL1 KCNC1 P3H1 LETM1 NID1 PRX KLHL40 N4BP2 HOXB4 ABTB2 PLEKHB1 C2 MYADML2 ARHGAP24 CD36 THNSL1 UNC13B PRR5L PLSCR4 RABGGTA GAS6 MFAP5 BCKDHB SPTB LSMEM1 PPARGC1B EGR1 CYB561 FCGR1A WWTR1 COL3A1 CACNG1 OARD1 LRFN5 KLF4 NR2F1 PANX1 KBTBD6 DENND11 YWHAH GPD1 KMO UBR3 NPR3 RPL3 TMEM177 HMCES CA3 SPON1 COL5A1 DCLK1 KPNA5 PPM1J MMP14 PRMT8 ADAMTS20 AEBP1 DND1 IL17B GPX7 SLC38A5 FAM114A1 ADAP1 NDUFAB1 MPZL1 FABP4 CRACD AMER1 IRF9 HCAR1 SMCO1 SPIRE1 SPOCK2 TEX9 LIPG ZNF711 NFKBID SELENON MAML3 RPS6KA6 TGFB1I1 TNNC2 ACOXL ALDH18A1 COL28A1 MBOAT2 B3GALT1 HBEGF DUSP1 CLDN15 DEAF1 SREBF1 POSTN TCIM ADIPOQ FAM217B GALP FZD10 PXDN HMGCLL1 WWP1 PIGK ESRRG MTCL2 ORAI3 CDKN3 CA9 TLCD4 CHL1 BHLHE41 CLEC3B IGF2BP2 MORC4 MYO19 MANSC4 MYF5 CCNDBP1 RHOBTB1 FBLN1 KCNN2 FKBP10 FGF10 CACNA2D3 SPRY3 COL1A2 NKIRAS1 CYP4F8 EML3 ITGA4 TTLL11 ABCB8 LLGL2 RCL1 CXCL12 SEMA4D LBX1 ZNF436 BSN FZD8 PCDH17 RNF144B FBF1 PPIL2 SLC7A5 ASAP1 PLAGL1 CPN2 ANO1 MX1 CAPZA2 GSTO2 NOX5 COL19A1 PLEKHH1 KCNK6 IMMT EPB41 GALNT15 F3 DHRS13 CIART TMCC2 ADGRA2 COL11A2 AQP11 SLC25A20 MAP2K6 STK40 SHROOM1 STYX NOTCH3 SOX6 PSME1 PLA2G7 LOXL4 TARS3 CALM3 CITED1 TEKT1 PDK3 THOC2 CHCHD4 LDHD MMP19 ZNF423 CYP26B1 MMP2 ANKRD1 MOSMO SLC44A5 P3H3 PTN ZNF410 DPYSL2 NTMT2 HOXD1 FMOD FAM43B SLC25A43 ADAMTS19 LRRC28 MAN1A1 NPM3 PLCD3 LZTS1 SPOPL CERS4 VGLL4 FRMD5 SGK2 WNT16 TGFBI CCDC8 SURF1 FRRS1 PLAAT3 MMP23B CASP3 STK39 ZNF318 PTK7 HSPD1 SPECC1 MTHFD1 PRSS36 PROSER2 SLC38A4 UCP2 DZIP1L FMO1 PPP1R14C VWA8 TGDS COL4A4 PFKFB1 SLC16A6 HDAC10 FAM169A ITPK1 BCO2 MDH1 AMIGO1 ASB2 SLC7A8 DAP ACOT4 GOLM1 DDO BTNL9 LAMB1 PRKCA DUOX2 ADAMTS12 COQ8A PHKB MAGEL2 NRAS GKAP1 DAGLA PITX2 HOXD8 PLCE1 LPIN2 AK1 PTPRG ROBO2 SHISA4 SPARC IP6K3 SLC6A12 KIF3A FNDC1 TOMM40L CARD19 CAND2 ANKRD39 PRRG3 SH2D3A PARP12 MAFA HIF3A KIF20B PARD6A ZNF106 HSBP1L1 NOS1 CTPS1 MYPN RNF112 IGSF1 LYRM7 MXRA8 TRAF3IP2 RAPGEF4 PDK2 DDB2 MTHFD2 TMEM63A SRSF4 FBLN5 ECHDC2 KLK1 PDSS1 RDH16 GALNT16 GSTA4 CDC14A PTPMT1 PSAT1 CAPN6 SFMBT1 ANO5 ACE2 HAGHL HSPB8 CCDC136 ARSL PIGQ CSRP3 TMEM117 VMO1 ZNF358 ANKRD23 ATXN2L CBX8 UGGT2 TNN PTCH2 DLK1 LIX1L POPDC2 KANK1 ANXA9 COX20 KLF10 MRPS27 COMTD1 TPPP SNX10 POLM LDHA CALCRL FZD9 WSB1 EPHA5 ANKRD35 MAPRE2 NEDD4 XK RXRA EPHX1 CYTH3 S100A1 TRIM16 POT1 GADD45A CCDC62 ZCCHC24 NIPAL2 EFS PEBP4 KLHL29 WNT5B NME1 NUDT15 LSAMP VWA7 ISG15 PLAG1 CHRNG IDI1 C6orf136 EHD3 SRRM1 LRRC38 SCD EGLN3 DTNBP1 PPM1L ACO1 FKBP8 IGF1R MIPEP SPINDOC SIGMAR1 IL34 NR4A1 RAB29 TLNRD1 SCAP DCAF8 PES1 CNOT6 STAT6 TRIM56 IL13RA1 SOWAHB NDN DSTN PDK4 PID1 SLC22A16 COL1A1 NR6A1 GSPT2 BICC1 IQSEC1 GYG2 CALM1 MSS51 CCL21 ROM1 CGNL1 COL16A1 BAIAP2 DDB1 CIBAR1 OAZ3 SERPINB11 PERP GNAI3 EFNB2 PRSS8 NRIP3 ZNF624 MKNK1 ALDH1A1 ABL1 SLC8A2 TPD52L1 APBB1 DBP KCNS3 NEGR1 SLC39A7 PDCD6 IVNS1ABP ACOT7 FABP3 ACTC1 CEP104 SLC25A22 CRACDL SCNN1A ADCY6 SMYD2 STOM MKX ZNF235 KAT2B ACKR4 INSYN1 CLSTN3 PM20D2 MTHFD1L AFF2 P2RY1 AMPD3 PTPN13 ZNF385D SORCS2 SERPING1 AMPD1 NFIX SHISAL1 APOLD1 DCBLD2 AGL DPP4 MIER1 WDR82 SLC30A6 PIP4K2B CCDC60 CHORDC1 SLC25A34 GPATCH4 PSD2 SRI HELLS EZR BEGAIN HILPDA CASQ1 GAMT PMM1 FOS PDLIM7 IRF4 PRKRIP1 PVALB FAM13A BCAT1 DENND1B CISH SMIM15 SESTD1 SEPTIN6 ASAP3 TMEM220 WDR1 KCNB1 PLXNB3 RAB3B ADRA1B KHNYN PADI2 IL2RA CALD1 XCR1 AR ARHGAP23 MAGI1 KCNJ8 AXIN2 RNF207 KRCC1 MAOB TGM1 TMEM184A TBC1D2B GTF2IRD1 GANAB PRKAR1B DMRT2 RBP1 PIGO CCL26 PIP4K2C PLA2G4E ZNF469 POGLUT3 C1QTNF6 ARL4A BARX2 UGT8 TIGD5 CRTAC1 ARID5B LIN7B ISYNA1 HSPA6 TNMD SESN3 RUNX1 SLCO2A1 MYF6 ISM1 CCDC85C PGAM2 LDB3 MYOZ3 ATF3 BCL2L15 REEP5 PCBD1 CTHRC1 UBE2C HIKESHI TUBA1B HOMER1 SLC22A3 CD9 ADRB2 HMOX2 H2AC6 GBE1 SLC4A10 CPEB3 MASP1 IFI44L ETV4 CDON ETFB CBX4 ST3GAL1 FUCA2 TEAD1 EPM2AIP1 COL12A1 QTRT1 PBX3 CHAC1 GPI SERPINH1 PRKAB2 KDELR3 CTSF RBM15B CDC34 GPX2 ME3 ANKRD33B TP73 TTLL4 C3 SEC14L1 MFAP2 INTS15 IGSF10 PTMA ADGRL4 CPS1 PPP1R14B PDGFRA VWCE C1orf54 IGDCC4 PLCB1 SMYD1 DBT PARVA SMARCAD1 SSC4D CYP1A1 DZANK1 MAF PDE4B C3orf38 HCN1 ASB11 SPATS2L ST8SIA4 ASPH PRR32 CNNM3 ABRAXAS1 PRKD1 ABCG2 KIFC3 CHRDL2 PHF21B KREMEN1 MFAP3L CCP110 HCN2 CTNND1 SLC22A15 ABHD2 PLAC9 TIMP1 ARHGAP1 ARMCX4 GPAT3 FMO4 TRIM25 THBS3 TRIM2 PRRX1 PER2 CRY2 TXNRD2 CPT1A TMX1 JPH1 CFAP46 CHRAC1 ZMYM1 ATF4 EML1 MYPOP FBXL17 LZTR1 NELL2 TRAF3IP3 TLR8 CISD3 NOL9 OXNAD1 TF CLIP3 ART3 CREM PCK2 RRAD CYP27A1 COL22A1 ACLY ARNT2 SLC6A6 FAM184B NOL3 MACROD1 PLPP7 LYL1 TADA1 MIGA2 APOA1 EPB41L3 RAP1GDS1 OAS2 CLIP4 CFL1 RGS3 CTNNA3 FLVCR2 PLK2 ATXN7L2 SHMT2 STRBP CCNB1IP1 MAPK10 B9D1 BHLHE40 SYT12 MYOZ2 RANBP17 HLCS DHX58 ABRA CSKMT COL6A3 NECAB3 TMEM135 SLC71A2 ATL2 ZFP36 TBC1D1 ESRRB ENO3 PFKFB3 MID1IP1 PIEZO2 E4F1 MMRN1 UBXN1 NPEPL1 CNBP NT5C1A DIAPH1 S1PR2 MT-ND5 ATP2B2 GMPR2 CARNS1 SLC45A4 COLGALT1 LMOD1 VAPA SLC35F6 CBX2 PTPN18 HSF4 KHDRBS3 USP28 DPT MYL9 TBX18 EFCAB5 MOB2 MVB12B TOB1 KIT RESF1 GHSR PARP4 CLSTN1 DHRS11 TESK1 TMEM45A CPLX1 NFIA SNAI3 STRIP2 DIPK1A PDZRN3 RIPK3 CDK5RAP2 WFS1 OPCML ANXA5 NOB1 YES1 EPHB3 CPZ PRSS22 HPS6 INKA2 OAS1 NMNAT3 LIMK1 CSRNP1 TRIB1 CCDC197 IFT27 GABARAPL1 AMMECR1L DNMT1 VGLL3 TRPV3 LOXL2 LCLAT1 SERHL2 SELENOI TMEM109 GNB3 SLC27A3 ILRUN RAB30 CACNG8 SNED1 RGS4 WFDC1 MRPS31 CCDC50 SH3GL1 HADHA IFI44 KLHL31 ACBD7 COL4A2 ADGRD1 KLHL3 ZBP1 RBPMS2 SETD7 EGF RPUSD3 MAPK13 NRP1 FRMD4B FAM78A PCYOX1 PAMR1 YEATS2 PNCK MGST1 DCAF6 RNF157 RAI14 SCN1B RASL10B PDK1 CMBL C1QB ZFAND6 BIN1 LINGO1 NECTIN3 COX8A ASB1 PFKM SGMS2 RASL11B CLEC1A TEX12 USP54 PRKAG3 ELL2 ARRDC4 MMP27 GADL1 NEURL1B TMEM80 DIO2 PTER ATP2A1 SLC26A7 MAST2 CTSC SLC3A1 FZD2 PABPC1 ME1 OGN APOE IFNAR1 PCGF3 TPM1 THAP9 NRCAM ACTN3 TEX2 FUT1 ANKRD29 LIN9 IQCK TMEM266 TNNT2 PPP1R3A SEMA3D KLHL9 NTN1 XIRP1 PFKL BARD1 CHRM2 PHETA2 C1orf216 PLA2G4A SFXN1 NHS STRADB AQP4 AGPAT3 ZNF697 APEX2 MT3 LNPK PTX3 PLK4 RHOD FOSB DNPH1 ABLIM2 NAV3 NARS2 TUFM ANGPTL4 SDC3 ASB15 DAPK1 MMP11 DACT3 DRAM1 TSPYL5 COLQ ETV1 ARPC1B ZNF397 ACER3 SEMA3A POLH EXOC6 STAT2 SLN ZSCAN20 DUSP8 STYXL1 PI15 DHRS4 PHGDH DUOXA2 ZNF219 LONRF1 ADAR CHCHD6 COCH LAMC3 PLIN5 SH3BGR USB1 SIX2 IL17D COL9A3 PEG10 CAMK2A NEK7 PYGM SLC19A2 PRKAG1 BDH1 KCNE5 NUPR1 PANK1 COL2A1 TRDN HS3ST5 TUBA8 IFIT5 ADGRL1 SLC25A45 GFPT1 P3H4 MYDGF METTL24 RTN4RL2 CD209 NUF2 SLC25A5 KANK4 ADAM17 LOXL1 MAL DDRGK1 STEAP4 EEIG1 SPON2 DNAJA4 LYVE1 NR2C1 SNCA PKDCC AGTR1 PIGV TRIM47 COL4A6 RDH13 ATP1B2 CIAO2A CENPK WSCD1 ERRFI1 GDE1 STK33 FGFRL1 RSRP1 ARHGEF37 SACK1H ETFDH PELI1
Column: 12864_2023_9346_MOESM7_ESM.xlsx-Sheet1-Unnamed_5
Caption: study found that among the 19,023 genes identified in the two groups of samples, 1,8**7**  Additional file 7: Table S7. Differentially expressed genes (DEGs) in QA vs QN

Genes (283): STXBP5 EIF2AK2 FHDC1 RIMKLB SERGEF CAMKK1 SMARCD1 PCLAF PHF19 CHCHD3 CDK10 GXYLT1 CSPG5 GNAI3 KCNAB1 MED31 SLC35B4 GPHN RET NUP43 ZXDC RYR3 CMTM5 CCND2 SLITRK6 CC2D2A METTL15 HELQ NBAS IRF2 COCH FHOD3 EDA RAB31 IFIH1 POPDC1 ACER1 WWP1 CDK5RAP2 PMAIP1 TARBP1 GPR137B ARSJ STK35 LYST SNX19 LMTK2 CEP295 PRSS36 P2RY11 ABCD1 NFIB HLTF NIP7 CIZ1 PROCA1 RHOU CUL9 NFATC2 PLIN2 ROCK1 GDAP2 SMCR8 YES1 IGSF10 GPX7 CTU2 ZNF516 RENBP SLC6A20 NOP2 CASP8AP2 PIK3R5 PGM2L1 PHKB C4A KMT2C MAT2A STAMBPL1 TNXB SLC19A2 FBXL22 CYCS SEC63 KLHL17 PAFAH1B3 BIN1 UNC93B1 PRKAA2 TOR1AIP2 ZNF658 ALG6 ABHD17B SLC4A10 BCAR3 ZC3HAV1 SLC1A5 REV3L HSPA1L DOLPP1 RAB7A LYN PRDM8 PTPRK CSF1R EIF2B3 SERAC1 PHLDB2 CLK1 ACSF3 NBEAL2 FAM20C PDGFB SALL2 PTPN4 PDZD11 ZC3H12A SESN3 SIGLEC1 KHDRBS3 CLTC ORAI2 BAG4 SLCO4A1 MNS1 CHD8 ATP9B MYH7 PTPN1 BMPR2 DND1 CHML SLC9A1 SEMA4D TPX2 EIF2AK1 GDNF CLCA2 VTN ADAMTS6 HERC1 PPP4R1 RAB11FIP5 ATP2C1 HK2 SCO2 GRIP2 TFAP4 ZNHIT3 SORCS2 ADCY9 PUS7 DST INSIG1 NAXE TNC ATXN1 GPSM3 CMKLR1 SLC39A9 MAN1C1 NDEL1 FER AMIGO1 APLN STK4 POLR2B SIDT2 PLCE1 LOXL3 PLEKHG5 SFXN4 RECQL5 ENOX2 CDC25C ITIH1 ROGDI MEGF9 B3GALT6 TSFM CUX2 SKI NFX1 GOLGB1 CFAP70 GGH SLC16A6 CHRNB1 PDK3 RASGRP4 RPA2 CSNK1D RASL10B WIPF2 DRC3 ERO1B ARC RRP1B FBXL3 EXOG SIX1 PLAA BCL9 RGS5 NOTCH4 ALDH7A1 TCF4 SLC23A1 AKAP11 EXOC7 ADAM15 INCENP SNX25 SATB2 STX7 MRPL48 DUSP2 MANEA TEX14 TRIM24 BACE1 CIART NUP210L ITGB5 TVP23A PLEKHA5 GJA8 FBF1 IL34 PER2 SAMM50 CDK9 MRPS25 CP TTLL7 TESC HDHD2 PITX3 NSD1 PPP1R14C PKN3 CHST3 SNAPC1 LRP10 RORA PHLPP1 CYBB ARX AATF YOD1 PPP1R9A DSEL SMARCB1 LSR CTSF MAP2K3 SUV39H2 FUT2 ZNRF3 USP49 MAPK8IP3 DOCK4 TYSND1 LAMP2 ERCC4 CCDC69 PNKP EPB41L3 REST CELSR2 AP2M1 ALDH18A1 CPEB4 SETX KCNE3 CHRNA10 SHPRH HOXD8 JCHAIN PIDD1 CHD7 TP63 DCLRE1C
Column: 12864_2023_9346_MOESM12_ESM.xlsx-Sheet1-Unnamed_7
Caption: Thyroid hormone signaling pathway, which are remarkably associated with muscle development (Fig. 6E, Table S**12**)  Additional file 12: Table S12. All KEGG pathways for the intersection of DMGs and DEGs

Genes (7): FOS IGF1R CCND2 PHKB FUT2 MYOD1 BIN1
Column: 12864_2023_Article_9346.nxml--Gene_name
Caption: expression levels of methylation-related enzymes in QA and QN. The expressions of methylated transferase METTL**3**  Sequencing results of candidate genesm6A levelIGF1RCCND2MYOD1FOSPHKBBIN1FUT2

Paper: PMC10161540
